Gene lists read by software from the paper's tables and supplementary files (Rummagene). Names were converted to human gene symbols, whatever the organism studied; row order is not kept.

Genes (9): BMP8A, BMP8B, HEYL, HPCAL4, MACF1, NT5C1A, OXCT2, PABPC4, PPIE
Column: Table_1.xlsx-Amplification_genes-1p34_3
Caption: between high- and low-risk groups, showing that genes exhibit significant amplification or deletion ( **Supplementary Table 1**)  Amplification or deletion genes in high- and low-risk groups  Click here for additional data file

Genes (10): GMFG, IFNL1, LRFN1, MED29, PAF1, PLEKHG2, RPS16, SAMD4B, SUPT5H, ZFP36
Column: Table_1.xlsx-Amplification_genes-19q13_2

Genes (21): ADAMTSL4, ANXA9, ARNT, BNIPL, C1orf56, CDC42SE1, CERS2, CTSK, CTSS, ECM1, ENSA, GABPB2, GOLPH3L, HORMAD1, MCL1, MINDY1, MLLT11, PRUNE1, RPRD2, SETDB1, TARS2
Column: Table_1.xlsx-Amplification_genes-1q21_3

Genes (64): ADCK5, ARHGAP39, BOP1, C8orf33, C8orf82, CATSPERQ, CCDC166, COMMD5, CPSF1, CYC1, DGAT1, EEF1D, EPPK1, EXOSC4, FBXL6, FOXH1, GFUS, GPAA1, GPT, GRINA, GSDMD, HGH1, HSF1, KIFC2, LRRC14, LRRC24, MAF1, MAFA, MAPK15, MROH1, MROH6, NAPRT, NRBP2, OPLAH, PARP10, PLEC, PPP1R16A, PUF60, PYCR3, RECQL4, RPL8, SACK1H, SCRIB, SCRT1, SCX, SHARPIN, SLC33A2, SLC39A4, SLC52A2, SPATC1, TIGD5, TONSL, VPS28, WDR97, ZC3H3, ZFTRAF1, ZNF16, ZNF250, ZNF251, ZNF34, ZNF517, ZNF623, ZNF7, ZNF707
Column: Table_1.xlsx-Amplification_genes-8q24_3

Genes (33): ACAP2, APOD, BDH1, CEP19, DLG1, DRC9, DYNLT2B, FBXO45, FYTTD1, LMLN, LRCH3, MELTF, MUC20, MUC4, NCBP2, NRROS, PAK2, PCYT1A, PIGX, PIGZ, PPP1R2, RNF168, RPL35A, RUBCN, SENP5, SLC51A, SMCO1, TFRC, TM4SF19, TNK2, UBXN7, WDR53, ZDHHC19
Column: Table_1.xlsx-Amplification_genes-3q29

Genes (10): ARHGEF40, METTL17, NDRG2, RNASE13, RNASE7, RNASE8, SLC39A2, TMEM253, TPPP2, ZNF219
Column: Table_1.xlsx-Amplification_genes-14q11_2

Genes (73): ABCB8, ABCF2, ACTR3B, ACTR3C, AGAP3, ASB10, ASIC3, ATG9B, ATP6V0E2, CDK5, CHPF2, CNPY1, CRYGN, DNAJB6, DPP6, DYNC2I1, EN2, ESYT2, FASTK, GALNT11, GALNTL5, GBX1, GIMAP1, GIMAP1-GIMAP5, GIMAP2, GIMAP4, GIMAP5, GIMAP6, GIMAP7, GIMAP8, HTR5A, INSIG1, KCNH2, KMT2C, KRABD3, LMBR1, LOC728743, LRRC61, MNX1, NCAPG2, NOM1, NOS3, NUB1, PAXIP1, PDIA4, PRKAG2, PTPRN2, RARRES2, RBM33, REPIN1, RHEB, RNF32, SHH, SLC4A2, SMARCD3, TMEM176A, TMEM176B, TMUB1, UBE3C, VIPR2, WDR86, XRCC2, ZNF212, ZNF282, ZNF398, ZNF425, ZNF467, ZNF746, ZNF775, ZNF777, ZNF783, ZNF786, ZNF862
Column: Table_1.xlsx-Amplification_genes-7q36_3

Genes (19): AHRR, BRD9, CCDC127, CEP72, CLPTM1L, EXOC3, LRRC14B, NKD2, PDCD6, PLEKHG4B, SDHA, SLC12A7, SLC6A18, SLC6A19, SLC9A3, TERT, TPPP, TRIP13, ZDHHC11
Column: Table_1.xlsx-Amplification_genes-5p15_33

Genes (97): ACTG1, AFMID, ALYREF, ANAPC11, ARHGDIA, ARL16, ASPSCR1, BAHCC1, BAIAP2, BIRC5, C1QTNF1, CANT1, CARD14, CBX2, CBX4, CBX8, CCDC137, CCDC40, CCDC57, CD7, CHMP6, CSNK1D, CYBC1, CYTH1, DCXR, DNAH17, DUS1L, EIF4A3, ENDOV, ENGASE, ENPP7, FAAP100, FASN, FN3K, FN3KRP, FOXK2, FSCN2, GAA, GCGR, GPS1, HEXD, HGS, IL40, LGALS3BP, LMTK1, LRRC45, MAFG, MCRIP1, METRNL, MRPL12, MYADML2, NARF, NDUFAF8, NOTUM, NPB, NPLOC4, NPTX1, OGFOD3, OXLD1, P4HB, PCYT2, PDE6G, PGS1, PPP1R27, PVALEF, PYCR1, QTGAL, RAB40B, RAC3, RBFOX3, RFNG, RNF213, RPTOR, SECTM1, SGSH, SIRT7, SLC16A3, SLC25A10, SLC26A11, SLC38A10, SOCS3, SYNGR2, TBC1D16, TBCD, TEPSIN, TEX19, TIMP2, TK1, TMC6, TMC8, TMEM235, TNRC6C, TSPAN10, USP36, UTS2R, WDR45B, ZNF750
Column: Table_1.xlsx-Amplification_genes-17q25_3

Genes (21): ADAMTS17, ALDH1A3, ASB7, CERS3, CHSY1, IGF1R, LINS1, LRRC28, LRRK1, LYSMD4, MEF2A, OR4F15, OR4F6, PCSK6, PGPEP1L, SELENOS, SNRPA1, SYNM, TARS3, TM2D3, TTC23
Column: Table_1.xlsx-Amplification_genes-15q26_3

Genes (21): ASCC2, CABP7, CASTOR1, CCDC157, GAL3ST1, HORMAD2, LIF, MTFP1, MTMR3, OSM, PES1, RNF215, SEC14L2, SEC14L3, SEC14L4, SEC14L6, SF3A1, TBC1D10A, TCN2, UQCR10, ZMAT5
Column: Table_1.xlsx-Amplification_genes-22q12_2

Genes (6): BCAT1, DNAI7, ETFRF1, IRAG2, KRAS, LMNTD1
Column: Table_1.xlsx-Amplification_genes-12p12_1

Genes (31): ADIPOR2, B4GALNT3, CACNA1C, CACNA2D4, CCDC77, CCND2, CRACR2A, DCP1B, ERC1, FBXL14, FGF23, FKBP4, FOXM1, IQSEC3, ITFG2, KDM5A, LRTM2, NINJ2, NRIP2, PARP11, PRMT8, RAD52, RHNO1, SLC6A12, SLC6A13, TEAD4, TIGAR, TSPAN9, TULP3, WNK1, WNT5B
Column: Table_1.xlsx-Amplification_genes-12p13_33

Genes (5): KCTD1, PSMA8, SS18, TAF4B, ZNF521
Column: Table_1.xlsx-Amplification_genes-18q11_2

Genes (26): ATG3, ATP6V1A, BOC, BTLA, CCDC191, CCDC80, CD200, CD200R1, CD200R1L, CFAP44, DRD3, GCSAM, GRAMD1C, GTPBP8, NAA50, QTRT2, RMP64, SIDT1, SLC35A5, SLC9C1, SPICE1, TIGIT, USF3, ZBTB20, ZDHHC23, ZNF80
Column: Table_1.xlsx-Amplification_genes-3q13_2

Genes (14): DNMT1, EIF3G, FDX2, ICAM1, ICAM3, ICAM4, ICAM5, MRPL4, P2RY11, PPAN, PPAN-P2RY11, RAVER1, S1PR2, ZGLP1
Column: Table_1.xlsx-Amplification_genes-19p13_2_1

Genes (12): ERBB3, ESYT1, IKZF4, MYL6, MYL6B, PA2G4, RAB5B, RPL41, RPS26, SMARCC2, SUOX, ZC3H10
Column: Table_1.xlsx-Amplification_genes-12q13_2

Genes (10): ARMC6, BORCS8, BORCS8-MEF2B, MEF2B, NCAN, NR2C2AP, RFXANK, SLC25A42, SUGP2, TMEM161A
Column: Table_1.xlsx-Amplification_genes-19p13_11

Genes (12): AKAP19, ANKAR, ASNSD1, HIBCH, INPP1, MFSD6, MSTN, ORMDL1, OSGEPL1, PMS1, SLC40A1, WDR75
Column: Table_1.xlsx-Amplification_genes-2q32_2

Genes (12): CD22, FAM187B, FXYD1, FXYD3, FXYD5, FXYD7, HAMP, HPN, LGI4, LSR, MAG, USF2
Column: Table_1.xlsx-Amplification_genes-19q13_12

Genes (40): ADSS1, AHNAK2, AKT1, ASPG, ATP5MJ, BAG5, BRF1, BTBD6, C14orf180, CDCA4, CEP170B, CKB, CLBA1, COA8, CRIP1, CRIP2, EIF5, EXOC3L4, GPR132, INF2, JAG2, KIF26A, KLC1, MARK3, MTA1, NUDT14, PACS2, PLD4, PPP1R13B, SIVA1, TDRD9, TEDC1, TEX22, TMEM121, TMEM179, TNFAIP2, TRMT61A, XRCC3, ZBTB42, ZFYVE21
Column: Table_1.xlsx-Amplification_genes-14q32_33

Genes (6): AMN1, BICD1, DENND5B, ETFBKMT, H3-5, RESF1
Column: Table_1.xlsx-Amplification_genes-12p11_21

Genes (36): ANGPT4, C20orf202, C20orf96, CSNK2A1, DEFB125, DEFB126, DEFB127, DEFB128, DEFB129, DEFB132, FAM110A, FKBP1A, NRSN2, NSFL1C, PDYN, PSMF1, RAD21L1, RBCK1, RSPO4, SCRT2, SDCBP2, SIRPA, SIRPB1, SIRPB2, SIRPD, SIRPG, SLC52A3, SNPH, SOX12, SRXN1, STK35, TBC1D20, TCF15, TMEM74B, TRIB3, ZCCHC3
Column: Table_1.xlsx-Amplification_genes-20p13

Genes (6): HOXB1, HOXB2, HOXB3, HOXB4, HOXB5, SKAP1
Column: Table_1.xlsx-Amplification_genes-17q21_32

Genes (106): AARS2, ABCC10, APOBEC2, BICRAL, BTBD9, BYSL, C6orf132, C6orf89, CAPN11, CCDC167, CCND3, CDC5L, CDKN1A, CMTR1, CNPY3, CPNE5, CRIP3, CUL7, CUL9, DAAM2, DLK2, DNAH8, DNPH1, DRC5, FGD2, FOXP4, FRS3, GLO1, GLP1R, GNMT, GTPBP2, GUCA1A, GUCA1B, HSP90AB1, KCNK16, KCNK17, KCNK5, KIF6, KLC4, KLHDC3, LRFN2, LRRC73, MAD2L1BP, MDFI, MDGA1, MEA1, MED20, MOCS1, MRPL14, MRPL2, MRPS10, MRPS18A, MTCH1, NCR2, NFKBIE, NFYA, OARD1, PEX39, PEX6, PGC, PI16, PIM1, POLH, POLR1C, PPIL1, PPP2R5D, PRICKLE4, PRPH2, PTCRA, PTK7, RNF8, RPL7L1, RRP36, RSPH9, SAYSD1, SLC22A7, SLC29A1, SLC35B2, SPATS1, SRF, SRSF3, TAF8, TBC1D22B, TBCC, TFEB, TJAP1, TMEM151B, TMEM217, TMEM63B, TOMM6, TREM1, TREM2, TREML1, TREML2, TREML4, TRERF1, TSPO2, TTBK1, UBR2, UNC5CL, USP49, VEGFA, XPO5, YIPF3, ZFAND3, ZNF318
Column: Table_1.xlsx-Amplification_genes-6p21_1

Genes (70): ADTRP, BLOC1S5, BMP6, BPHL, C6orf52, CAGE1, CD83, CDYL, DSP, DUSP22, ECI2, EDN1, EEF1E1, ELOVL2, ERVFRD-1, EXOC2, F13A1, FAM217A, FAM50B, FARS2, FOXC1, FOXF2, FOXQ1, GCM2, GCNT2, GFOD1, GMDS, HIVEP1, HUS1B, IRF4, LY86, LYRM4, MAK, MCUR1, MYLK4, NEDD9, NOL7, NQO2, NRN1, PAK1IP1, PHACTR1, PPP1R3G, PRP4K, PSMG4, PXDC1, RANBP9, RIOK1, RIPK1, RNF182, RPP40, RREB1, SERPINB1, SERPINB6, SERPINB9, SIRT5, SLC22A23, SLC35B3, SMIM13, SNRNP48, SSR1, SYCP2L, TBC1D7, TFAP2A, TMEM14B, TMEM14C, TMEM170B, TUBB2A, TUBB2B, TXNDC5, WRNIP1
Column: Table_1.xlsx-Amplification_genes-6p25_1

Genes (81): ABRAXAS2, ACADSB, ADAM12, ADAM8, ADGRA1, ARMS2, ATE1, BCCIP, BNIP3, BTBD16, BUB3, C10orf120, C10orf88, C10orf90, CALY, CFAP46, CHST15, CLRN3, CPXM2, CTBP2, CUZD1, CYP2E1, DHX32, DMBT1, DOCK1, DPYSL4, DUX4, EBF3, ECHS1, EDRF1, EEF1AKMT2, FAM24A, FAM24B, FAM53B, FANK1, FGFR2, FOXI2, FRG2B, FUOM, GLRX3, GPR26, HMX2, HMX3, HTRA1, IKZF5, INPP5A, INSYN2A, JAKMIP3, KNDC1, LHPP, LRRC27, MGMT, MKI67, MMP21, MTG1, NKX1-2, NKX6-2, NPS, NSMCE4A, OAT, PAOX, PLEKHA1, PLPP4, PPP2R2D, PRAP1, PSTK, PTPRE, PWWP2B, SPRN, STK32C, SYCE1, TACC2, TCERG1L, TEX36, TUBGCP2, UROS, UTF1, VENTX, WDR11, ZNF511, ZRANB1
Column: Table_1.xlsx-Amplification_genes-10q26_13

Genes (32): ADARB2, AKR1C1, AKR1C2, AKR1C3, AKR1C4, AKR1C8, AKR1E2, ANKRD16, ASB13, CALML3, CALML5, DIP2C, FBH1, GDI2, GTPBP4, IDI1, IDI2, IL15RA, IL2RA, KLF6, LARP4B, NET1, PFKFB3, PFKP, PITRM1, RBM17, TASOR2, TUBAL3, TUBB8, UCN3, WDR37, ZMYND11
Column: Table_1.xlsx-Amplification_genes-10p15_3

Genes (20): ADAMTSL5, APC2, ATP8B3, C19orf25, DAZAP1, EFNA2, FAM174C, GAMT, KLF16, MBD3, MEX3D, NDUFS7, ONECUT3, PCSK4, PLK5, REEP6, REXO1, RPS15, TCF3, UQCR11
Column: Table_1.xlsx-Deletion_genes-19p13_3

Genes (36): ACR, ADM2, ALG12, ARSA, BRD1, CHKB, CIMAP1B, CPT1B, CRELD2, DENND6B, HDAC10, IL17REL, KLHDC7B, LMF2, MAPK11, MAPK12, MAPK8IP2, MIOX, MLC1, MOV10L1, NCAPH2, PANX2, PIM3, PLXNB2, PPP6R2, RABL2B, SBF1, SCO2, SELENOO, SHANK3, SYCE3, TAFA5, TRABD, TUBGCP6, TYMP, ZBED4
Column: Table_1.xlsx-Deletion_genes-22q13_32

Genes (30): ANO9, B4GALNT4, BET1L, CDHR5, CIMAP1A, DEAF1, DRD4, EPS8L2, HRAS, IFITM1, IFITM2, IFITM3, IFITM5, IRF7, LMNTD2, LRRC56, NLRP6, PGGHG, PHRF1, PKP3, PSMD13, PTDSS2, RASSF7, RIC8A, RNH1, SCGB1C1, SCT, SIGIRR, SIRT3, TMEM80
Column: Table_1.xlsx-Deletion_genes-11p15_5

Genes (55): ACTB, ADAP1, AIMP2, AMZ1, AP5Z1, BRAT1, CARD11, CCZ1, CHLSN, CHST12, COX19, CYP2W1, DNAAF5, EIF2AK1, EIF3B, ELFN1, FAM20C, FBXL18, FOXK1, FSCN1, GET4, GNA12, GPER1, GPR146, INTS1, IQCE, LFNG, MAD1L1, MAFK, MICALL2, MMD2, MRM2, NUDT1, OCM, PAPOLB, PDGFA, PMS2, PRKAR1B, PSMG3, RADIL, RBAK, RBAK-RBAKDN, RNF216, RSPH10B, RSPH10B2, SDK1, SLC29A4, SNX8, SUN1, TMEM184A, TNRC18, TTYH3, UNCX, WIPI2, ZFAND2A
Column: Table_1.xlsx-Deletion_genes-7p22_3

Genes (19): AFDN, C6orf120, DACT2, DLL1, DYNLT2, ERMARD, FAM120B, FRMD1, GPR31, KIF25, PDCD2, PHF10, PSMB1, SMOC2, TBP, THBS2, TTLL2, UNC93A, WDR27
Column: Table_1.xlsx-Deletion_genes-6q27

Genes (5): ERICH1, FBXO25, OR4F21, TDRP, ZNF596
Column: Table_1.xlsx-Deletion_genes-8p23_3

Genes (17): ARID1A, GPATCH3, GPN2, HMGN2, KDF1, NR0B2, NUDC, PIGV, RPS6KA1, SFN, SLC9A1, SYTL1, TENT5B, TMEM222, TRNP1, WDTC1, ZDHHC18
Column: Table_1.xlsx-Deletion_genes-1p36_11

Genes (28): ADNP2, ATP9B, C18orf63, CBLN2, CNDP1, CNDP2, CTDP1, CYB5A, DIPK1C, FBXO15, GALR1, HSBP1L1, KCNG2, MBP, NETO1, NFATC1, PARD6G, PTGR3, RBFA, SALL3, SLC66A2, SMIM21, TIMM21, TSHZ1, TXNL4A, ZNF236, ZNF407, ZNF516
Column: Table_1.xlsx-Deletion_genes-18q23

Genes (59): ACKR3, AGAP1, AGXT, ANKMY1, ANO7, AQP12A, AQP12B, ASB1, ASB18, ATG4B, BOK, CAPN10, COL6A3, COPS8, COPS9, D2HGDH, DRC11, DTYMK, DUSP28, ESPNL, FARP2, GAL3ST2, GBX2, GPC1, GPR35, HDAC4, HDLBP, HES6, IFT54, ILKAP, ING5, KIF1A, KLHL30, LRRFIP1, MAB21L4, MLPH, MTERF4, NDUFA10, NEU4, OR6B2, OR6B3, OTOS, PASK, PDCD1, PER2, PPP1R7, PRLH, PRR21, RAB17, RAMP1, RBM44, RNPEPL1, SCLY, SH3BP4, SNED1, STK25, THAP4, TWIST2, UBE2F
Column: Table_1.xlsx-Deletion_genes-2q37_3

Genes (56): ADH1A, ADH1B, ADH1C, ADH4, ADH5, ADH6, ADH7, AIMP1, ARHGEF38, ATOH1, BANK1, BDH2, BMPR1B, C4orf17, CCSER1, CENPE, CISD2, CXXC4, DAPP1, DDIT4L, DKK2, DNAJB14, EIF4E, EMCN, GPRIN3, GRID2, GSTCD, H2AZ1, HPGDS, INTS12, LAMTOR3, MANBA, METAP1, MMRN1, MTTP, NFKB1, NPNT, PDHA2, PDLIM5, PPA2, PPP3CA, RAP1GDS1, SLC39A8, SLC9B1, SLC9B2, SMARCAD1, SNCA, STPG2, TACR3, TBCK, TET2, TIGD2, TRMT10A, TSPAN5, UBE2D3, UNC5C
Column: Table_1.xlsx-Deletion_genes-4q22_1

Genes (59): ADAM28, ADAM7, ADAMDEC1, ADRA1A, BIN3, BMP1, BNIP3L, C8orf58, CCAR2, CDCA2, CHMP7, CHRNA2, CLU, DMTN, DOCK5, DOK2, DPYSL2, EBF2, EGR3, ENTPD4, EPHX2, FGF17, FHIP2B, GFRA2, GNRH1, HR, KCTD9, LGI3, LOXL2, NEFL, NEFM, NKX2-6, NKX3-1, NPM2, NUDT18, PDLIM2, PEBP4, PHYHIP, PIWIL2, PNMA2, POLR3D, PPP2R2A, PPP3CC, PTK2B, R3HCC1, REEP4, RHOBTB2, SFTPC, SLC25A37, SLC39A14, SORBS3, STC1, STMN4, TNFRSF10A, TNFRSF10B, TNFRSF10C, TNFRSF10D, TRIM35, XPO7
Column: Table_1.xlsx-Deletion_genes-8p21_2

Genes (123): ACAP3, ACOT7, ACTRT2, AGRN, AJAP1, ANKRD65, ARHGEF16, ATAD3A, ATAD3B, ATAD3C, AURKAIP1, B3GALT6, C1QTNF12, C1orf159, C1orf174, CA6, CALML6, CAMTA1, CCDC27, CCNL2, CDK11A, CDK11B, CEP104, CFAP74, CHD5, CLSTN1, CPTP, CTNNBIP1, DFFB, DNAJC11, DVL1, ENO1, ERRFI1, ESPN, FAAP20, FNDC10, GABRD, GNB1, GPR153, GPR157, H6PD, HES2, HES3, HES4, HES5, ICMT, INTS11, ISG15, KCNAB2, KLHL17, KLHL21, LRRC47, LZIC, MEGF6, MIB2, MMEL1, MMP23B, MORN1, MRPL20, MXRA8, NADK, NMNAT1, NOC2L, NOL9, NPHP4, OR4F16, OR4F29, OR4F3, OR4F5, PANK4, PARK7, PER3, PERM1, PEX10, PHF13, PIK3CD, PLCH2, PLEKHG5, PLEKHN1, PRDM16, PRKCZ, PRXL2B, PUSL1, RBP7, RER1, RERE, RNF207, RNF223, RPL22, SAMD11, SCNN1D, SDF4, SKI, SLC25A33, SLC2A5, SLC2A7, SLC35E2B, SLC45A1, SPSB1, SSU72, TAS1R1, TAS1R3, THAP3, TMEM201, TMEM240, TMEM278, TMEM52, TNFRSF14, TNFRSF18, TNFRSF25, TNFRSF4, TNFRSF9, TP73, TPRG1L, TTC34, TTLL10, UBE2J2, UBE4B, UTS2, VAMP3, VWA1, WRAP73, ZBTB48
Column: Table_1.xlsx-Deletion_genes-1p36_32

Genes (113): ABL1, ABO, ADAMTS13, ADAMTSL2, AGPAT2, AIF1L, AJM1, AK8, ASB6, ASS1, BARHL1, BRD3, BRD3OS, C9orf50, C9orf78, CACFD1, CAMSAP1, CARD9, CCDC183, CEL, CFAP77, COL5A1, CRAT, DBH, DDX31, DIPK1B, DNLZ, EDF1, EGFL7, ENTR1, EXOSC2, FAM163B, FAM78A, FCN1, FCN2, FIBCD1, FNBP1, FUBP3, GBGT1, GFI1B, GLT6D1, GPR107, GPSM1, GTF3C4, GTF3C5, IER5L, INPP5E, KCNT1, LAMC3, LCN1, LCN10, LCN15, LCN6, LCN8, LCN9, LHX3, MAMDC4, MED22, MED27, MRPS2, MYMK, NACC2, NCS1, NOTCH1, NTMT1, NTNG2, NUP214, OBP2A, OBP2B, OLFM1, PAEP, PHPT1, PIERCE1, PLPP7, PMPCA, POMT1, PPP1R26, PRDM12, PRRC2B, PRRX2, PTGES, PTPA, QRFP, QSOX2, RABL6, RALGDS, RAPGEF1, REXO4, RPL7A, RXRA, SARDH, SEC16A, SETX, SLC2A6, SNAPC4, SOHLH1, SPACA9, STKLD1, SURF1, SURF2, SURF4, SURF6, TMEM141, TMEM250, TOR1A, TOR1B, TSC1, TTF1, UBAC1, UCK1, USP20, VAV2, WDR5
Column: Table_1.xlsx-Deletion_genes-9q34_13

Genes (319): ACP4, ADM5, AKT1S1, ALDH16A1, AP2A1, AP2S1, APOC1, APOC2, APOC4, APOE, ARHGAP35, ARHGEF1, ASPDH, ATF5, ATP1A3, B3GNT8, B9D2, BAX, BBC3, BCAM, BCAT2, BCKDHA, BCL2L12, BCL3, BICRA, BLOC1S3, BSPH1, C19orf73, C19orf81, C5AR1, C5AR2, CA11, CABP5, CADM4, CALM3, CARD8, CBLC, CCDC61, CCDC8, CCDC9, CCDC97, CD177, CD33, CD37, CD79A, CEACAM1, CEACAM16, CEACAM19, CEACAM20, CEACAM21, CEACAM3, CEACAM4, CEACAM5, CEACAM6, CEACAM7, CEACAM8, CGB1, CGB2, CGB5, CGB7, CGB8, CIC, CKM, CLASRP, CLEC11A, CLPTM1, CNFN, CPT1C, CRX, CTU1, CXCL17, CYTH2, DACT3, DBP, DEDD2, DHDH, DHX34, DKKL1, DMAC2, DMPK, DMRTC2, DMWD, EHD2, ELSPBP1, EMC10, EML2, EMP3, ERCC1, ERCC2, ERF, ERICH4, ETFB, ETHE1, EXOC3L2, EXOSC5, FBXO46, FCGRT, FGF21, FKRP, FLT3LG, FOSB, FOXA3, FTL, FUT1, FUT2, FUZ, GARIN5A, GEMIN7, GIPR, GNG8, GPR32, GPR4, GRIK5, GRIN2D, GRWD1, GSK3A, GYS1, HIF3A, HNRNPUL1, HRC, HSD17B14, IGFL1, IGFL2, IGFL3, IGFL4, IGLON5, IGSF23, IL4I1, INAFM1, IRF2BP1, IRF3, IRGC, IRGQ, IZUMO1, IZUMO2, JOSD2, KASH5, KCNA7, KCNC3, KCNJ14, KCNN4, KDELR1, KLC3, KLK1, KLK10, KLK11, KLK12, KLK13, KLK14, KLK15, KLK2, KLK3, KLK4, KLK5, KLK6, KLK7, KLK8, KLK9, KPTN, LHB, LIG1, LIN7B, LIPE, LMTK3, LRRC4B, LYPD3, LYPD4, LYPD5, MAMSTR, MARK4, MED25, MEGF8, MEIS3, MYBPC2, MYH14, MYPOP, NANOS2, NAPA, NAPSA, NECTIN2, NKPD1, NOP53, NOSIP, NOVA2, NPAS1, NR1H2, NTF4, NTN5, NUCB1, NUP62, ODAD1, OPA3, PAFAH1B3, PGLYRP1, PHLDB3, PIH1D1, PLA2G4C, PLAUR, PLEKHA4, PNKP, PNMA8A, PNMA8B, POLD1, POLR1G, POU2F2, PPFIA3, PPM1N, PPP1R13L, PPP1R15A, PPP1R37, PPP5C, PRKD2, PRMT1, PRR12, PRR19, PRRG2, PSG1, PSG11, PSG2, PSG3, PSG4, PSG5, PSG6, PSG7, PSG8, PSG9, PTGIR, PTH2, PTOV1, PVR, QPCTL, RABAC1, RASIP1, RCN3, RELB, RPL13A, RPL18, RPS11, RPS19, RRAS, RSPH6A, RTN2, RUVBL2, SACK1E, SAE1, SCAF1, SELENOW, SHANK1, SIGLEC11, SIGLEC16, SIGLEC7, SIGLEC9, SIGLECL1, SIX5, SLC17A7, SLC1A5, SLC6A16, SLC8A2, SMG9, SNRNP70, SNRPD2, SPACA4, SPHK2, SPIB, SRRM5, STRN4, SULT2A1, SULT2B1, SYMPK, SYNGR4, SYT3, TBC1D17, TEAD2, TEX101, TGFB1, TMEM143, TMEM145, TMEM160, TMEM91, TOMM40, TPRX1, TRAPPC6A, TRPM4, TSKS, TULP2, VASP, VRK3, VSIG10L, XRCC1, ZC3H4, ZNF112, ZNF114, ZNF155, ZNF180, ZNF221, ZNF222, ZNF223, ZNF224, ZNF225, ZNF226, ZNF227, ZNF229, ZNF230, ZNF233, ZNF234, ZNF235, ZNF283, ZNF284, ZNF285, ZNF296, ZNF404, ZNF428, ZNF45, ZNF473, ZNF526, ZNF541, ZNF574, ZNF575, ZNF576
Column: Table_1.xlsx-Deletion_genes-19q13_33

Genes (97): ANKRD28, ARL8B, ARPC4, ARPC4-TTLL3, ATG7, ATP2B2, BHLHE40, BRK1, BRPF1, BTD, CAMK1, CAND2, CAPN7, CAV3, CCDC174, CHCHD4, CHL1, CIDEC, CNTN4, CNTN6, COLQ, CPNE9, CRBN, CRELD1, DAZL, DPH3, EAF1, EDEM1, EMC3, FAM194C, FANCD2, FANCD2OS, FBLN2, FGD5, GALNT15, GHRL, GRIP2, GRM7, HACL1, HDAC11, HRH1, IL17RC, IL17RE, IL5RA, IQSEC1, IRAK2, ITPR1, JAGN1, LHFPL4, LMCD1, LRRN1, LSM3, METTL6, MKRN2, MRPS25, MTMR14, NR2C2, NUP210, OGG1, OXNAD1, OXTR, PLCL2, PPARG, PRRT3, RAD18, RAF1, RBSN, RFTN1, RPL32, RPUSD3, SATB1, SEC13, SETD5, SETMAR, SH3BP5, SLC6A1, SLC6A11, SLC6A6, SRGAP3, SSUH2, SUMF1, SYN2, TADA3, TAMM41, TATDN2, TBC1D5, THUMPD3, TIMP4, TMEM40, TMEM43, TRNT1, TSEN2, TTLL3, VGLL4, VHL, WNT7A, XPC
Column: Table_1.xlsx-Deletion_genes-3p26_2

Genes (21): CRYL1, EEF1AKMT1, FGF9, GJA3, GJB2, GJB6, IFT88, IL17D, LATS2, MICU2, MPHOSPH8, MRPL57, PSPC1, SAP18, SKA3, TPTE2, TUBA3C, XPO4, ZDHHC20, ZMYM2, ZMYM5
Column: Table_1.xlsx-Deletion_genes-13q12_11

Genes (26): A1BG, C19orf18, CHMP2A, MZF1, RPS5, SLC27A5, TRIM28, UBE2M, ZBTB45, ZNF132, ZNF135, ZNF256, ZNF274, ZNF324, ZNF324B, ZNF329, ZNF446, ZNF497, ZNF544, ZNF584, ZNF606, ZNF8, ZNF837, ZSCAN1, ZSCAN18, ZSCAN22
Column: Table_1.xlsx-Deletion_genes-19q13_43

Genes (69): AFG1L, AK9, AMD1, ARMC2, ASCC3, ATG5, BEND3, CALHM4, CALHM5, CALHM6, CCN6, CD164, CDC40, CDK19, CEP57L1, COL10A1, DDO, DSE, FAM229B, FIG4, FOXO3, FRK, FYN, GPR6, GRIK2, GTF3C6, HACE1, HDAC2, HS3ST5, KPNA5, LAMA4, LIN28B, MARCKS, METTL24, MICAL1, MTRES1, NR2E1, NT5DC1, OSTM1, PDSS2, POPDC1, POPDC3, PPIL6, PRDM1, PREP, QRSL1, REV3L, RFPL4B, RPF2, RSPH4A, RTN4IP1, RWDD1, SCML4, SEC63, SESN1, SLC16A10, SLC22A16, SLC60A2, SMPD2, SNX3, SOBP, TRAF3IP2, TRAPPC3L, TSPYL1, TSPYL4, TUBE1, WASF1, ZBTB24, ZUP1
Column: Table_1.xlsx-Deletion_genes-6q21

Genes (82): ABCG1, ADARB1, AGPAT3, AIRE, BACE2, C21orf58, C2CD2, CBS, CFAP410, COL18A1, COL6A1, COL6A2, CRYAA, CSTB, DIP2A, DNMT3L, DSCAM, FAM3B, FTCD, GATD3, HSF2BP, ICOSLG, ITGB2, KRTAP10-1, KRTAP10-10, KRTAP10-11, KRTAP10-12, KRTAP10-2, KRTAP10-3, KRTAP10-4, KRTAP10-5, KRTAP10-6, KRTAP10-7, KRTAP10-8, KRTAP10-9, KRTAP12-1, KRTAP12-2, KRTAP12-3, KRTAP12-4, LRRC3, LSS, MCM3AP, MX1, MX2, NDUFV3, PCBP3, PCNT, PDE9A, PDXK, PFKL, PKNOX1, POFUT2, PRDM15, PRMT2, PTTG1IP, PWP2, RIPK4, RRP1, RRP1B, RSPH1, S100B, SIK1, SLC19A1, SLC37A1, SLX9, SPATC1L, SUMO3, TFF1, TFF2, TFF3, TMPRSS2, TMPRSS3, TRAPPC10, TRPM2, TSPEAR, U2AF1, UBASH3A, UBE2G2, UMODL1, WDR4, YBEY, ZBTB21
Column: Table_1.xlsx-Deletion_genes-21q22_3

Genes (63): ALDH7A1, AP3S1, APC, ATG12, C5orf63, CAMK4, CCDC112, CDO1, CEP120, COMMD10, CSNK1G3, CTXN3, DCP2, DMXL1, DTWD2, EFNA5, EPB41L4A, FAM170A, FBN2, FBXL17, FEM1C, FER, FTMT, GRAMD2B, HSD17B4, KCNN2, LMNB1, LOX, LVRN, MAN2A1, MCC, MEGF10, NREP, PGGT1B, PHAX, PJA2, PPIC, PRDM6, PRR16, PRRC1, REEP5, SEMA6A, SLC12A2, SLC25A46, SNCAIP, SNX2, SNX24, SPMIP10, SRFBP1, SRP19, STARD4, TICAM2, TMED7, TMED7-TICAM2, TMEM232, TNFAIP8, TRIM36, TSLP, TSSK1B, WDR36, YTHDC2, ZNF474, ZNF608
Column: Table_1.xlsx-Deletion_genes-5q23_1

Paper: PMC8327177 (part 1 of 2)
